Source: Rummagene, which extracts columns of genes from supplementary tables. Genes are given as human symbols even where the study used another organism, and not in the table's order.

Genes (321): NOVA2, SEC14L1, SF3A2, MT-ND5, GALK1, CDK5, CZIB, ICMT, SLC12A2, FDFT1, TEFM, CHAC2, SCD, REXO4, CTNNA3, DDAH1, LGALS3, FOSB, L2HGDH, APEX2, ACSF3, HPS6, PSMC3IP, SVIL, CLIC1, GNAI1, SERF2, PDCD4, UBL5, MAPKAPK2, PWWP2A, AMIGO2, ECT2, EDC4, FTL, RNMT, SNX17, TXNL4B, CHCHD2, MORF4L2, FAM120A, PLRG1, RTF2, CA8, IBA57, DNPEP, UROD, SMAD3, MID1IP1, TELO2, UBE2C, MRRF, MPI, GCNT3, RALB, CLCC1, GJA1, PDS5B, MAPK14, SERPINE1, ATG4B, MTX2, LARP1, SDC1, GPC1, P4HTM, PLGRKT, OGA, PREPL, PPP1R14A, TIMCC, STXBP3, FAH, NDUFA9, MICALL1, FOS, SYNE1, HSD17B4, SRD5A3, CCPG1, NUMB, TAX1BP1, KLHDC2, SRXN1, DHRS7, DAG1, LHPP, MAD2L1, ASNS, NTMT1, SMARCAL1, ANXA5, MRFAP1, PLD3, FABP5, RPL22, TRIM26, SLC38A2, SRC, ARAF, CIB1, PPCS, BTF3, NPRL3, MOCS3, PLK1, USP11, FAM32A, B3GAT3, ATP6AP2, DENND5B, CHKA, NUB1, CRIPT, SLX9, HMGCS1, CYTH2, JUN, CYP24A1, SNX3, STIM1, MYO1C, ATP5PB, HAPSTR1, PRKD1, MTR, FADD, ATRAID, RNF181, FBXO11, APOO, SUPT4H1, OAS1, SURF2, AURKB, CDK4, GGCT, TGFBI, TMX1, PTPRF, GDPD1, TNKS, ENY2, ZWINT, SLC25A1, HAUS3, RDH10, AARS1, GOLM1, BUD13, CMIP, HJURP, RFK, LMO7, NNT, LTBR, NUDT1, PPP2R1B, NDUFA13, APP, TBL2, SNAPC5, ROBO1, MAGT1, FGB, MORF4L1, TAF7, UFSP2, ATIC, GNL3L, EIF1, TIMM17A, SNX5, DISC1, GOLPH3L, NOSIP, PTCD2, PTRH1, CS, JAK1, PSAP, SPINT2, PITPNB, STAT3, UBE2S, CLU, EIF1B, NCEH1, SNRPA1, TNFRSF12A, NKIRAS1, NIPSNAP3A, SLC25A19, MT1X, TSEN34, TAX1BP3, TFPI2, KGD4, CPNE1, LRRC36, GLB1, ACOX3, RBM45, DHRS7B, SMCHD1, SFXN1, GABARAP, RBM19, AHR, HIP1, TUFT1, TSPO, TNS3, TUBGCP5, CACNA1E, SLC25A17, ENO1, EMD, ABRACL, RALY, MEPCE, WBP11, AHNAK, GLRX, DNA2, POLDIP3, NOP56, MPRIP, RABAC1, SUCLA2, SMAD2, ATP5PO, SCOC, ENO3, TGFB2, MB, HIBCH, ZFAND1, BRAT1, CRIM1, SHC1, UBE2T, ZFAND5, LAMA5, NRCAM, PRKACB, FHL2, BRIX1, MIEN1, SRRT, MED16, KPNA2, PAM16, PEX1, CDK6, HKDC1, FAT1, AP1G2, ATP6AP1, GNA13, CYBC1, DHX32, CYP51A1, CHCHD5, WWTR1, POP1, FRA10AC1, TRIM21, SKA1, PTRH2, SNTB2, TIMP2, BLVRB, MYOF, NUDT3, ARMC6, METTL2A, ANKMY2, VTI1B, HPGD, MFN1, UROS, MET, RPS9, POMP, PBK, CHURC1, POLR2A, HERPUD1, NOAZFP, ESYT2, NACC2, HLA-C, NT5E, MYO5A, AKT2, COL5A2, FADS2, IGFBP4, THOC5, FADS1, NIP7, DSP, LONP1, HMOX1, CDK1, PIR, PGP, MRPS15, CDS2, GIPC1, CCNDBP1, RSBN1, LANCL1, NRBP1, USP22, APLP2, PCED1B, C19orf12, SLC39A14, TOR4A
Column: 41467_2024_52118_MOESM4_ESM.xlsx-Sheet_1-Unnamed_17

Paper: PMC11390868
